Paper: PMC11659586
Gene lists read by software from the paper's tables and supplementary files (Rummagene). Names were converted to human gene symbols, whatever the organism studied; row order is not kept.

Column: 41537_2024_538_MOESM1_ESM.pdf-3-Gene
Genes (5): GAPDH, JARID2, LNPEP, MAPT, SYP
